Source: Rummagene, which extracts columns of genes from supplementary tables. Genes are given as human symbols even where the study used another organism, and not in the table's order.

Genes (1064): NT5C3A PAPSS2 IL7R S1PR3 SIGLEC6 SLA TRPM4 IQSEC2 ARHGAP23 MMS22L XYLT1 MMP19 RFC1 NCAM1 SPC25 IARS1 ADGRG5 SH3PXD2B IDS APOE PLD2 WHRN CXCL8 HLTF SLAMF7 CAMSAP2 DQX1 CLEC10A TUBG2 RFXAP TNFSF13B LIPA PTER RAB40B PRDM1 BARX1 POU5F1 FUCA1 DCAF4L1 SPNS3 MTSS2 SMC3 YBX2 SIGLEC7 H2BC5 MS4A6A SLC26A11 NLRP1 SLC44A2 OR52K1 VWA5A OSM TIAM1 IFI30 SLC43A2 OAF TREM2 BAIAP2 ARL6IP6 INHBC KIF3A FYN LPCAT2 PIGR DIAPH3 SEC61A2 JDP2 EDIL3 CNR2 ERFE PROC SIAH2 C17orf67 GPR137B PLS1 SLC25A29 ADM2 IL1B SULF2 NFIX EIF3CL ADAM8 C6orf163 CCR5 ADAP2 ICAM1 CMKLR1 GATA3 MMP9 NIBAN1 ADAMTS18 EGR1 HPSE TREM1 LPIN3 KLHDC7B SH3TC1 DTX4 CD52 FOS NRTN FKBP7 ACTL8 MID1IP1 AOC1 F2R OSGIN1 TSLP S100A6 IL24 NRBP2 DBI CD244 FTH1 TIMP2 AGA EPAS1 EXO1 CACNA1A PYCR1 RUNX3 ITM2C ACYP2 IL13RA1 THEMIS2 CD8A CLEC1B TIFAB IL4R SLC31A1 CCDC9B FDXR RCN3 SERPINE1 UBA7 POLN CCDC88B GREB1 KIR2DL4 ZNF541 NRG4 SIPA1L2 HJURP FAM216A ZNF469 CST7 SAMHD1 SYTL2 NCALD SRGAP3 IQCN CD84 ABCA7 GPR19 SIGLEC10 CXCL11 SMPD3 SNAI3 KIF21B TXNDC12 NCOA3 TES GABARAPL1 MAP3K8 C1QTNF6 PDK1 ASPM CD59 HLA-DMA CLIP2 LINGO1 ZNF548 PHKA1 GPR34 PIR DUSP4 STAG3 ACE LILRB3 SDC3 PLB1 NES DNAJC1 ZNF493 AKAP12 CIROZ CFP USP1 ANP32B ANKRD6 EDA2R TRIB1 GPR162 WBP1 SDS ATP10A PNPLA7 GPR68 SCIMP GPT CCDC150 PSAP CRELD2 CENPH MTHFD1L UBE2T OAS2 TCEA3 MYOF VLDLR SOCS2 ARHGEF10L MAGOHB LSM8 TTLL3 PCLAF PGGHG CIT TOP2A IDUA SPOCD1 SLC6A9 MPZL3 H2AC6 PRSS57 LCN9 KSR1 ATAD2 IRX5 XPOT VPS9D1 LPO RIPOR1 IFFO2 EMID1 CCDC71L TNXB ENOSF1 CARD11 MORN4 ITGAM U2AF1L4 LY96 CD86 RASGRP3 PRDM8 MXD4 ARL6IP5 MUC19 FRMD4A MACC1 UPP1 RHPN1 RIPK3 TNFAIP3 CIITA TBC1D16 CXCR3 TASL PHLDA3 TLE6 SHFL HDAC10 RAD54L CTH ABHD2 DHFR GPR35 YARS1 TPM2 TP53INP1 CNTN4 FBXO5 CKAP4 FLNB IGSF1 ADORA3 EIF4EBP1 NOD2 LRP1 ALDOC CD80 CORO2A BOLA2B SPOCK1 IRF8 FLRT1 EFCAB12 SYNPO2 KCNK12 MCM6 KIAA0513 AURKB CACNB4 SLC6A13 ABHD6 SESN2 TAGLN KCP LGALS3 IL21R MYOZ1 CDK18 BTG2 HK3 TBX19 PTGER4 SLC2A11 OAS3 THBD SLC8A1 A2M ADAMDEC1 LRRC4B SLC35F1 PIK3IP1 CES4A SLC7A1 HK1 CD300LB PRR5L MCOLN1 CKAP2L CTSD NXPH4 WNT11 BARD1 MYO15B BAIAP2L1 XBP1 IFRD1 CDT1 TMEM268 DAGLA NCAPG ATOSB TMOD2 MS4A4A DNAJB2 SIGLEC16 FCAMR MAPK8IP2 PKIB B3GALT4 ACP3 LPXN TCEA1 MGLL H2AC25 DNAH1 ARL4D CHST2 MDM2 SCN4A CALCOCO1 CUEDC1 ADRB2 CTSZ DDR1 GARS1 MGAT4A CCL28 CDKN1A TROAP DSCC1 ASF1B GSN ZNF521 IL16 C3AR1 APOC2 ZBED3 ETV4 TMEM86A CST3 SNX32 GRB10 ACACA CARMIL1 CEP70 SIGLEC14 SESN1 LTC4S TM6SF1 MELK PMP22 DUSP8 BANK1 ATF3 TOX2 CHAC1 SLC15A3 DPYSL2 AZIN2 FAM241A SKA2 CDC6 SNTB1 FAM135B SNN CTSF TARBP1 KCNQ5 PIK3R6 ALPK2 TARS1 RBFOX3 ITGB7 SLC26A7 ARMC9 FBXO43 LY86 ZNF436 FTL GPR82 FGL2 PTPRE PROS1 ARSA TFEC SLC4A3 COCH PCK2 NEK2 H4C9 PLEKHG1 HROB FOXM1 CENPU POC1A P2RX7 APOL2 CCNA1 TNFRSF11A CCL2 CHAD PDE7B NOS1AP KNDC1 RAB33A SKA1 HLA-DQB1 PIK3R5 CLIC2 KNTC1 GSG1 LIN9 SLC22A15 SLC49A4 MYL5 LSP1 HLA-DMB IPCEF1 GPT2 LRRN2 BCL11A AMPD3 TG PRR33 TGM5 CDIN1 PLAGL2 MYL9 CD6 LACTB2 CAP2 ADGRD1 EXOSC8 PHLDB3 ABAT YPEL3 ALKAL1 LILRA5 RETREG1 IRF5 UAP1L1 DNASE2 PHLDA1 APOBR ALDH4A1 MPEG1 ZNF366 ZC3H12D KIFC2 EFHC2 TSC22D3 HES1 LONP1 MVP CLCNKA C2CD2 ADGRB1 RUMY3 WDR76 IFI6 CRIM1 SPSB1 INPP4B FHDC1 ROGDI APOLD1 HAVCR2 SLC4A11 H4C8 SAT1 CXCR4 CHRNE LOC124902392 KCTD17 ZMAT3 PHETA1 CCDC34 GPR183 EME2 ZNF425 FILIP1L MTUS1 PDP2 ANGPT1 OLR1 SLC4A8 SERTAD1 NRP1 TMIGD3 RGS18 GBP2 C5AR1 OCSTAMP ASNS RSAD2 EMP1 ISL2 PRKCQ ST8SIA6 DDIT3 C21orf58 CX3CR1 OPRL1 STC2 BMF MS4A14 CDH23 PTK2 CCDC136 RAB7B TNFAIP2 H3C10 C5AR2 GABRR2 TRIB3 TMPO ASS1 RCN1 RNASE1 SNX20 SLC67A1 LYZ SIRPB2 CCDC200 SEMA6B AK5 PXK ZNF556 WDFY2 SCARF1 ZNF467 SEMA3A PPP1R16B AGAP1 NFATC1 TMEM255A LYPD3 CYBB SLC7A11 AKAP5 INHBE BLM TLR3 DOCK4 QNG1 TYRO3 AP1S3 IL2RB ABCA6 TYMP IL1RN RFC4 VEGFA KCNMA1 APOBEC3B NUDT16 NEIL3 TMEM106A EHD4 BRIP1 ORM1 PIPOX HPD RBM47 RNF41 C3orf62 NDC80 MTERF2 WT1 CBX7 LFNG PSAT1 CYP2R1 CCNG2 APOL6 CCL5 NABP1 COLQ SLC9A3 TMEM267 GAPT PBK NREP SORT1 CARD6 UBXN10 ADAMTS13 ADAM11 PLCXD1 NCF2 RTL5 SGSH CCDC15 DMPK E2F2 C1orf226 BCL6 NEMP2 PVR PLXDC2 SGK1 S100A8 CELSR3 PSPH SPRY1 PLXNB1 CHEK1 HAS3 C1QL3 OAS1 HASPIN SLC22A16 MTBP GNG4 C3 FCER2 ULBP1 TRIM72 NEFM FCER1A LRATD2 LPAR6 FYB1 ZNF670 ZFHX2 PHGDH LARS1 CENPK KIF15 GGH PHACTR3 PAG1 CD101 HSPA13 APOBEC3G IGSF6 PLAC8 TUBE1 NCF1 CHIT1 TBL1X SHISA2 TRIM3 ARHGAP10 TPD52 PLEKHA5 DENND1C JAML ACP5 HP CEBPB FCGR2A MARS1 DIPK1B NUCB2 SLC38A2 GUCY2F FANCI FAM167A SRD5A1 SASS6 DHRS3 SLC7A5 SLC1A4 TXLNG GPNMB ADAM9 HLA-DRA C17orf75 ANKRD24 PARP10 MSRB1 PLD3 H2AZ1 WARS1 UPB1 GABRG1 CD36 LILRB2 CXCL10 PIF1 CASTOR2 CD209 PINK1 PPP1R13B CATSPER1 EEF1E1 SLITRK5 REXO5 BHLHE40 NR3C1 PDE4D FCMR TEP1 P2RY6 GYPC EPRS1 TTYH2 MXRA8 ADA2 CTSG SPINT2 ADGRG3 DMC1 CARS1 DOK2 S100P RRM2 CD247 PRKAR2B MARCHF2 ACADVL IL10RA CDC45 FAR2 LLGL2 CD9 FCER1G SERPINI1 THSD7A H4C12 SERINC2 SAMD9L PITPNM1 ANK2 ACTA2 RNASE6 RBBP8 ASPHD2 TMT1A THBS3 PSIP1 RGS12 PCED1B DAPP1 G6PD COL15A1 LINC02798 C1orf54 KLHL30 AHNAK2 TMEM158 PFKM TCIRG1 IGLL5 ZNF205 CRLF2 NOXA1 CYTIP THTPA DBNL NAIP SMC1B IL12RB2 RGS1 SLC1A5 GYS1 KDM7A DAPK2 MEGF10 ROS1 H2AC13 IL31RA SLC45A3 HLA-C GAS2L1 S100A9 ATF4 VWF ORM2 BCAT1 FCAR CTSA TLR4 GDAP1L1 HAX1 SLC25A20 ISYNA1 SREBF1 ALOX5 MAPKBP1 ATP6V1C2 CDR2L BATF3 PMAIP1 ADGRE1 MS4A4E CATSPERG ALKBH3 DNASE1 SHMT2 KCTD12 PMFBP1 MPP3 RAD51B IL4I1 MEFV STS HMOX1 C4orf46 KIF4A ARHGAP31 DKK2 TIPE3 UBB INF2 EPHB3 LRRCC1 SLC38A1 TNFSF14 XAF1 ID1 EGR2 GIPR SCPEP1 IFI27L2 ABTB1 MYOM1 CCL24 OBSCN NEDD4 MELTF CENPE CBS RAD21 RAB11FIP4 TCF23 PNPLA1 FAM20C TLR1 E2F8 FGR COL24A1 CLIC4 MND1 GCNT1 AMMECR1 RILP IGFLR1 SYNE1 CTTNBP2NL SESN3 ADCY4 NATD1 COXFA4L2 RHBDL3 EFNA5 SLFN5 UST LAMA3 CXCL16 MFAP4 SCG2 ADAMTS4 PLXNA3 NCR3 SGO1 NUF2 COLGALT2 TENT5A PRR11 PLCB2 GFPT1 STAP1 HABP4 LOC122539214 TTC39B CENPS SPTB CHRNA6 PTPRO KIF26B APOBEC3H KCNQ3 TSPAN33 WNT7B BRCA2 SRC MEGF6 PIMREG ZGRF1 PLA2G4C CTSO GARIN1A CD44 LGALS3BP APOL4 SIAE RAB37 FCGR2B RASGRP4 EPOR ADSS1 SYNPO CEBPG CD55 ALKBH6 BARX2 CEP120 ZNF100 MICAL2 RAB39A AARS1 NPR3 ZP3 CD300C SDSL DPEP2 ITGB3BP CDCA7 RCBTB2 SLC3A2 PKMYT1 IL3RA MAN1C1 PTPN13 MZT1 ASAH2B NLRP12 RUMY4 MAST1 CLEC17A CCL23 KCTD15 GM2A PNPLA3 ITGAX ARRDC3 CLCN4 SLC7A2 MTURN CFAP70 AP1G2 IL2RA NECAB2 DYNC2H1 SAT2 RAB11FIP2 POLD4 TYROBP PTAFR CLEC12A RAD54B MAFB PLK2 PLXNA2 FAM151B PCYOX1L SLCO4C1 PPM1E MTHFD2 ADGRA3 FGD2 NID1 HSPB7 CEP57 HIVEP2 PRDM11 ENPP2 GRPEL2 ELFN1 PLCD1 ABCB9 STRA6 CLEC7A FCGRT ABHD4 DTL TRIM22 CSF1R PLD4 APOC1 GPR84 H2BC12 WDR81 CSRP3 ANGPTL6 PLIN4 SYTL1 POU6F1 PLXNB3 NEXN BBS12 RENBP EEPD1 NLRC4 IQGAP3 XRCC2 LIMD2 CDCA7L CASS4 ZC3H12C CT45A1 NTSR1 CCR2 TSEN15 GLCCI1 AUNIP CYFIP2 PRIM1 SFXN5 CKS1B TREML1 KCNG1 ECE1 INAVA FIGNL1 IL18BP SLC26A1 TDRD7 CNKSR2 FGFR1 ZNF367 DDIT4 RGS16 ZNF446 GCA PROCR BCL2 ALDH1L2 DEPDC1 RIN2 ADAM28 ST18 SORL1 DYSF CDK1 CD276 EIF1
Column: 41420_2024_1940_MOESM2_ESM.xlsx-THP1-EP300_KOvsNontarget-gene_id

Genes (1061): CDT1 NCF2 PTAFR SRC C3 LPIN3 PLD3 KSR1 MUC19 TGM5 FAM135B YBX2 LIPA BOLA2B DBI CD300C CDCA7 ZNF367 PROC GFPT1 SLFN5 TXNDC12 THBS3 SESN1 PRDM1 GATA3 CHRNE IL18BP TIMP2 MCM6 RAB11FIP4 HPD OSM MPEG1 DHRS3 EGR1 GM2A GPR34 CEP57 SLC45A3 PRDM11 PRR11 SEMA3A PLXNA2 SLC38A2 SLC6A9 ADAM11 CLCNKA CLIC2 HAX1 POU5F1 GLCCI1 FBXO5 ASF1B TTYH2 ITGAX RGS12 RAB11FIP2 SIRPB2 KCP SLC43A2 GABRR2 CIT ERFE FHDC1 LARS1 HLA-DRA EXOSC8 KIF4A PDE7B IGLL5 PAPSS2 DNASE2 CD36 CTH PCYOX1L CXCL10 XYLT1 OPRL1 MELK SMPD3 RNF41 ADCY4 CDH23 AURKB G6PD ZNF436 CD59 C4orf46 CLEC12A PLAC8 TBX19 LRRCC1 CKS1B RGS18 OAS2 EGR2 SORT1 CD6 MEFV GGH CBS TSLP TYROBP ARSA CTTNBP2NL SH3PXD2B SERINC2 CCL23 AUNIP LIMD2 H4C12 IQCN ZNF541 STAP1 PLIN4 ZNF548 SASS6 FCER2 ID1 ACYP2 S100A8 UBXN10 RAB39A EPRS1 SYNPO LY96 CDK1 ZBED3 COXFA4L2 DMPK NECAB2 BBS12 RAD51B APOBEC3B FCGR2C FKBP7 PFKM HMOX1 PARP10 TARS1 TOP2A GDAP1L1 CENPU APOBEC3H TENT5A SAT2 TMIGD3 KCTD15 PLXNB1 IL24 MMS22L PYCR1 CXCR3 DKK2 HPSE CENPS CT45A1 OSGIN1 GAS2L1 MYO15B MACC1 PIK3R6 ACP5 TMOD2 ZNF469 YPEL3 CHAC1 GCNT1 POLN ST8SIA6 THTPA PRKCQ THEMIS2 RTL5 FCAMR NEMP2 RAB40B NTSR1 SIGLEC7 CATSPERG PROCR COL15A1 PIR ABTB1 TRPM4 IARS1 GCA APOL2 PLD4 PHLDB3 APOL4 TPD52 PVR KIFC2 PIK3R5 KIF15 MTUS1 SPNS3 E2F2 MTHFD2 DOK2 DYNC2H1 SPRY1 C5AR1 EEPD1 IL4I1 AARS1 RCN1 MTSS2 SYTL2 SLC7A1 CCDC88B CD55 KCTD12 IL1B FLNB CES4A NLRP1 CAP2 AGA TRIM72 TLR1 MMP9 IGSF1 WDR76 BANK1 ASS1 SDC3 LFNG RBM47 FCAR ZFHX2 CTSZ BTG2 NPR3 GPR35 ATAD2 ALKBH6 SHFL ELFN1 KCNK12 IFRD1 CD52 CTSD PMFBP1 TMEM268 GIPR IL13RA1 IRF5 PLEKHA5 STRA6 DPEP2 INF2 NFIX CEBPG SLC7A5 SYTL1 TREM2 HDAC10 SPC25 LONP1 FAM241A SH3TC1 ADGRA3 ABCA6 PSIP1 S100A9 LILRA5 ADGRB1 NCOA3 CHST2 AP1G2 ZNF467 IL3RA IDS MCOLN1 RNASE6 SFXN5 LAMA3 DUSP8 SLC26A11 MMP19 S1PR3 C17orf75 GPT ADM2 CASS4 HES1 LSM8 ADAP2 SLC22A16 PDE4D GPR19 ZNF493 IQGAP3 C5AR2 CD44 NR3C1 APOL6 C1QL3 SRGAP3 MAGOHB CTSA TLR3 DAPP1 DAPK2 MELTF SDS PTGER4 CENPH NLRC4 CST3 PKMYT1 APOLD1 CLEC17A NCALD ZNF670 CLEC1B SIGLEC16 C2CD2 ENOSF1 SULF2 NEK2 EFCAB12 LIN9 TROAP UPB1 LCN9 SDSL LYZ ARHGAP31 ARHGAP10 DIAPH3 HABP4 SRD5A1 H2AZ1 LPXN ADGRE1 TIFAB HK1 PPM1E ARRDC3 EPAS1 MORN4 HAVCR2 TIPE3 MGLL SERPINI1 LYPD3 IL2RB OAF ADORA3 EEF1E1 HLA-DMB KDM7A WNT7B PCLAF FTH1 FGD2 DENND1C TNFAIP3 NT5C3A VWA5A GPT2 ADAM9 FCGR2B KIF3A PLAGL2 NEFM SMC1B SGSH PRDM8 GPNMB SLC49A4 FBXO43 DMC1 MDM2 CHEK1 PLXDC2 PLCXD1 INAVA INPP4B BCL6 PKIB AP1S3 GPR137B BARD1 WARS1 CARD6 FDXR WNT11 ADAMDEC1 H3C10 P2RY6 NLRP12 MYOM1 RASGRP4 MZT1 ADAM28 TTLL3 TMEM255A ZNF100 PHGDH FYB1 CRLF2 ZNF521 BARX1 ANGPT1 OCSTAMP OR52K1 CDR2L RNASE1 CIROZ IRX5 PLXNB3 GPR183 KLHDC7B SMC3 S100A6 CMKLR1 FOXM1 TRIB3 TMEM86A ADAMTS13 TRIM3 RAD54L ATOSB SORL1 DNAJB2 PTPN13 CRELD2 SESN3 ALKBH3 SHMT2 EDA2R CELSR3 ARL6IP5 SLC26A7 CEP120 APOE DHFR ARHGAP23 LILRB2 RETREG1 ABHD6 FANCI BAIAP2L1 IFFO2 SREBF1 CCL28 BMF DBNL FUCA1 RCN3 ACP3 ADGRD1 VEGFA SLC38A1 SPOCK1 PRKAR2B ABCB9 XBP1 CCR2 RBBP8 KNTC1 RGS1 CHAD WDFY2 PHKA1 ALDOC SLC7A2 FRMD4A ADAM8 PNPLA1 ATP10A CCDC71L DNAH1 CD86 EDIL3 ALDH4A1 SLITRK5 ALOX5 CFP COCH KNDC1 GSN MYOF TUBE1 PINK1 CXCL16 NFATC1 SNX32 WDR81 CKAP4 IL4R CENPE AZIN2 TP53INP1 CD209 NIBAN1 PTPRO TTC39B PNPLA3 SGO1 LSP1 PTPRE IL2RA SLC31A1 IGFLR1 FAR2 CAMSAP2 H2BC12 DEPDC1 QNG1 B3GALT4 KCNQ5 EFNA5 CLIC4 GAPT RAB7B SLC67A1 SEMA6B NOS1AP TBC1D16 IL7R CYP2R1 RUNX3 NID1 KLHL30 SAT1 MPP3 CCDC200 TASL C6orf163 EIF1 LGALS3BP NEXN CCL5 NUF2 PIMREG POC1A RAB33A MAPKBP1 ORM1 C3orf62 TREM1 NRP1 SCG2 ZMAT3 NOXA1 F2R PHLDA1 PCED1B CST7 ZNF205 EFHC2 FYN ASNS REXO5 NEIL3 TNFSF13B NXPH4 ZNF556 MAST1 EMID1 RILP CHRNA6 CNTN4 FAM151B KIAA0513 MAP3K8 FCGR2A MS4A6A ETV4 SCN4A HSPA13 UBB RGS16 ACACA CDC6 KCTD17 ZNF425 LINGO1 CSF1R PLXNA3 SIGLEC14 CD8A HLTF FAM167A BRCA2 APOBR H2BC5 STS SAMHD1 MGAT4A GRPEL2 U2AF1L4 SNN TYMP SLC9A3 NEDD4 EME2 CD84 PIPOX TLE6 AKAP5 CCDC136 CHIT1 SLC44A2 SPSB1 PHETA1 PTER SOCS2 SLC6A13 NCAPG PLEKHG1 ITGAM RFXAP IL21R RFC1 IFI30 SLA ST18 CATSPER1 PLK2 CCNA1 MXRA8 THSD7A PLB1 CLEC7A NES DCAF4L1 RAD21 CACNB4 GARIN1A PAG1 PITPNM1 UAP1L1 RUMY3 MS4A14 RHPN1 SNTB1 FCER1G CENPK CORO2A ENPP2 EPOR THBD CSRP3 H2AC6 MYOZ1 RFC4 CD276 EIF3CL CLCN4 PHACTR3 ISYNA1 AMMECR1 NAIP ZP3 FGR FOS PLD2 ADAMTS18 KCNMA1 HAS3 NOD2 MS4A4A CLEC10A PRIM1 ZNF446 FCER1A TNFRSF11A FCMR ACTL8 DSCC1 ALPK2 CD247 CDC45 KIF21B SIPA1L2 RAD54B HJURP C3AR1 SNX20 TM6SF1 INHBC ITM2C IL1RN RIPK3 CARS1 DAGLA CD300LB UST SCO2 BCL2 ITGB7 NCR3 SLC4A8 P2RX7 TCF23 NCF1 SLC4A11 S100P SCIMP C17orf67 TRIB1 NUCB2 HK3 JDP2 TUBG2 PLCB2 EMP1 LGALS3 ARL4D KCNG1 MYO18A SLC25A29 ACADVL OAS3 TNFSF14 PGGHG YARS1 ARL6IP6 KCNQ3 PRR33 CX3CR1 IL31RA IL16 INHBE WHRN GSG1 C1orf226 OLR1 CTSF ZNF366 VLDLR NRBP2 PMAIP1 FAM20C TBL1X DNAJC1 AKAP12 STAG3 TNXB TLR4 PPP1R16B IRF8 PLCD1 MS4A4E PCK2 LRRN2 MAFB TREML1 GPR162 LRATD2 DPYSL2 ECE1 ATP6V1C2 CEBPB ATF4 ANK2 CCNG2 CARD11 MPZL3 PSAP TMPO GREB1 MTBP MEGF6 STC2 ZC3H12C PDK1 CCDC15 NCAM1 BCL11A ARMC9 RBFOX3 PIK3IP1 C1QTNF6 E2F8 DOCK4 TEP1 WT1 SPINT2 ANP32B SYNPO2 PTK2 APOBEC3G GPR68 RAB37 PRR5L NABP1 SKA2 COLQ IFI6 RUMY4 RASGRP3 MND1 BCAT1 SLC26A1 COL24A1 HLA-C MICAL2 CXCL11 TMT1A CDK18 NDC80 SLCO4C1 RIN2 CDIN1 DDIT3 FILIP1L EPHB3 PPP1R13B PMP22 BLM USP1 CASTOR2 CTSO TSC22D3 GBP2 IGSF6 RENBP PROS1 SIGLEC6 DTL NRTN ADA2 ULBP1 ZC3H12D DQX1 TES ANKRD24 CRIM1 IFI27L2 MSRB1 TPM2 BATF3 ASPHD2 HLA-DMA APOC2 H2AC25 EHD4 RHBDL3 CD80 TYRO3 MTERF2 PSAT1 CXCR4 ABHD2 DTX4 IL10RA GPR84 CNR2 ALKAL1 MAN1C1 BARX2 ROGDI DDIT4 ORM2 XRCC2 GYS1 MEGF10 SIGLEC10 SKA1 ICAM1 XPOT FIGNL1 SCPEP1 CACNA1A CCDC150 PIGR SGK1 LY86 LPAR6 MTURN TG FTL TMEM267 H4C9 POU6F1 XAF1 CYTIP MTHFD1L CYFIP2 MXD4 ADAMTS4 IPCEF1 CDKN1A HSPB7 APOC1 SLC22A15 HLA-DQB1 HROB CFAP70 CLIP2 GABARAPL1 IDUA DIPK1B ASAH2B SNAI3 ALDH1L2 SLC7A11 MFAP4 CKAP2L H4C8 SAMD9L TFEC GRB10 TMEM158 MAPK8IP2 PDP2 HASPIN ASPM ITGB3BP CEP70 AOC1 POLD4 SIAE C1orf54 CARMIL1 LPCAT2 CCL24 SIAH2 OBSCN ADGRG3 TCEA1 COLGALT2 PLS1 SLAMF7 IL12RB2 H2AC13 SPTB TOX2 TMEM106A AGAP1 SERPINE1 CCL2 PIF1 TAGLN CD101 PBK FLRT1 TSEN15 AHNAK2 PXK GNG4 VWF GYPC SCARF1 FGFR1 NATD1 PLA2G4C SLC8A1 VPS9D1 LPO SLC25A20 BRIP1 GUCY2F CALCOCO1 FGL2 ABHD4 CD244 SLC15A3 SEC61A2 KIF26B DUSP4 C21orf58 TIAM1 SERTAD1 ISL2 PSPH PRSS57 SHISA2 HP PNPLA7 BHLHE40 SESN2 SYNE1 UBE2T CYBB DNASE1 RRM2 CCDC34 CIITA ABAT TXLNG NUDT16 RIPOR1 FAM216A ATF3 TCEA3 A2M SLC4A3 EXO1 OAS1 MID1IP1 GABRG1 SLC3A2 PHLDA3 UBA7 TARBP1 LACTB2 CNKSR2 ADRB2 NREP SLC1A4 ARHGEF10L TCIRG1 NRG4 TSPAN33 FCGRT ABCA7 ADSS1 RCBTB2 EIF4EBP1 ANKRD6 SLC35F1 RSAD2 MVP BAIAP2 CUEDC1 KIR2DL4 MYL9 CDCA7L CBX7 IQSEC2 HIVEP2 MYL5 SLC2A11 AK5 LILRB3 CTSG ADGRG5 DDR1 DYSF ACE SLC1A5 LRP1 CCR5 LTC4S TRIM22 WBP1 UPP1 TNFAIP2 ANGPTL6 ROS1 CXCL8 ZGRF1 SPOCD1 GPR82 CCDC9B LRRC4B ACTA2 CD9 TDRD7 AMPD3 JAML LLGL2
Column: 41420_2024_1940_MOESM2_ESM.xlsx-THP1-EP300_KOvsNontarget-gene_name

Genes (2026): EIF4G3 WDR54 TYRO3 FBXO6 PARP14 MARCHF9 CYP51A1 OBSL1 FIBCD1 HTR7 PHYH ATP7B RNF144A ZNF264 ZSCAN23 ALCAM PLEKHA1 LAPTM4B WDR17 TRIM6 SIK1 DLL3 EBF3 TCF23 GRAP FAM167A MARCO GCNT2 ADRB1 SP9 TTLL3 XAF1 GATA2 TTC28 PDE4B SYNPO2 MGAT3 C1RL RTKN JUND ZNF575 PTX4 ATP2A1 P3H3 LIMD2 SLAMF1 PLEKHA6 STAMBPL1 TM6SF1 SPATS2L GRIN2D ZDHHC1 CEBPE PRDM8 BPI ORM1 TEC MBLAC2 ABCA1 TMT1B PLAUR PYGM FST TREX2 RNASE3 LST1 FAM124A N4BP2L1 ANKRD22 HIPK2 CEP70 LGR4 GNGT2 ZNF559 SASH1 MMP17 MPP3 ZNF618 GLB1L2 LSP1 ATPAF1 ARHGAP12 PITPNM1 CSRP3 SRR LDHD ALDH4A1 BRD8 C17orf113 KLF11 KCNN4 NLRP3 MGAT4A SNX25 CYP2R1 PAPLN LASP1NB SESN2 HOXA10 ENPP2 ZNF532 ROS1 GPCPD1 IGLL1 F3 HLA-DOB INPP1 RPS23 ESRP1 STAP1 LRRC61 ADTRP RAET1E MEFV FBXO32 SCAMP5 ZYG11A NMRK1 MT1E MACROD1 GAS6 RTL8B RASGRP4 MCCC2 SH3PXD2A TCN1 MLH3 SHANK3 SOX18 SCRT2 HLA-E CBR1 DNAJC5B PAOX DMPK PDLIM1 CLCC1 SLC68A1 CD79B NIPAL2 FLNC EGR1 STEAP3 MVB12B ZNF548 NBDY TRIO SLC66A3 CCDC182 CROT RAB32 WWC3 FSD2 SC5D GCH1 CCNO PCBP3 DEPTOR ARHGAP42 NINL GPR176 SIX4 KLHL24 FLVCR2 SNAI3 VPS35L MAP4K1 CKAP4 PPM1E ZNF879 APOL4 CYTH4 SLC30A5 NICOL1 ASPHD2 BMF TLR7 TRIM23 S1PR3 UBL3 ZBTB7B UBE2W SIRPB1 ZNF799 SEPTIN11 SLA2 ZNF197 ACSM4 STARD8 MEIS1 EMC10 BMP8B PON2 BEGAIN NR2F1 LETM2 ZFYVE16 CCRL2 FAM20C ADAMTS20 IL12RB1 MILR1 CD93 C8orf88 ACVRL1 ZBTB4 SLC22A16 CHPT1 SELPLG SEMA3G ANXA2 ACAA2 RUMY3 VAT1 SNX9 ITM2A CD79A CD2AP TLE1 MCMDC2 HBEGF RAP1GAP2 RAD21 GJC2 ERRFI1 ANXA2R SHANK1 MGAM2 GNG4 PLCH1 ZNF808 ALOX5AP SH2B2 IRF5 LEPR F8 COMMD10 SIGLEC6 TIFA C5AR2 RANBP17 NEFH LRIG1 FBP1 DCBLD1 CD300A TPST1 PIM1 CCND3 NXN MYB ZNF541 MFGE8 HMX2 BTBD10 PLEKHM3 LMO2 RASGRF1 CHRD KDM3B TIAM1 CPEB2 RNASE6 RTL8C TCHH PRXL2B SLC37A3 C1orf21 ASPHD1 HACD4 KLHL35 SBF2 SLC38A2 UBA7 RBFOX2 NR2F2 PCDH9 SOX4 SARDH TPM4 TENT5C LCK TRIM5 SMIM10 GPSM1 SERPINI2 TNS1 MAB21L3 MLLT3 CD300C TTN PPP1R14C RAB3IP COL27A1 MT2A ADD2 BAZ2B SLC16A5 ABCA3 C2CD2 C4orf17 ZSCAN12 ZMYND12 DAAM1 CDC40 MCTP2 S100A9 PLPPR2 ST6GALNAC4 ELMO3 CYP2E1 HSPB1 ATP2A3 MCUB JCAD PLCL2 AKR1C1 PSEN1 ULBP1 LACC1 FGD2 RTN4RL2 ZNF614 LRATD2 TACC2 GCLM SIGLEC16 KCTD1 ONECUT2 JPH1 ST3GAL3 KAZN OCLN RAB3IL1 DYRK3 PITPNM2 ABLIM1 SPATA13 OXCT2 CNOT6L JAZF1 SKOR1 RTL8A DDX60L ZNF8 PPP1R3G RHEX CLU PCDHGA6 MARCHF2 MNDA NHLRC3 DST VAT1L SPEG CDK8 USP2 ALDH1A3 RFX2 DEPP1 AP1S3 CTSH TNS3 SNTB2 PPARD NFATC4 CCDC136 IL9R TICAM1 UNC13B CNTN4 HLTF CAB39L DHRS2 ANKH NEK6 SLC28A3 XRN2 AMN MYRF AP2A2 EFHC1 ACAP1 TRPM8 ITGA7 SORT1 SMIM3 OSBP2 SLC25A4 ARHGAP21 RADIL HES4 OPRL1 AMZ1 TNF TYMP FZD3 PGM1 PRDM13 LRFN3 PAX5 ETHE1 CD72 CARD9 CYB561 DNAJC6 CCL3L3 SLC25A23 RNLS DAB2IP ADGRL1 PRSS12 KIRREL2 COMMD3 PHF11 SDC4 PRDX2 KCNA3 TBC1D12 TAOK3 BTN2A2 ZNF350 GPR150 INHBC IGSF9B ZNF354A CTPS2 AKAP12 OGFRL1 PHF19 LRFN4 MMAA PLXNA1 LOXHD1 ZNF229 SIGLEC14 GNB3 HOXA6 CTTN LRRC56 GPM6B FEM1C AHDC1 IGSF10 APBB1IP CD96 RUSC2 PPFIBP1 ZNF334 FHIP2B ZNF485 CCDC122 ZBTB47 TFEB SMAGP SLC2A9 NRN1 PKN3 HPGD TCEA3 DUSP8 FAM53A DECR1 IGF2BP1 LYST BLVRA MAML2 CD37 NPIPB12 HTATIP2 ZNF567 BEND6 THSD7A ZDHHC8 S100A4 ZNF304 STRIP2 NUDT18 GOLGA8M PLD4 KIFC3 HLX BMP2 MMP14 NRG4 MEF2C STARD13 GALNT10 PTPRH ADAMTSL4 HGSNAT CADM1 VENTX OAT PC ZNF850 ADAMTS1 MTARC1 TMEM229B BACH2 DLL1 RAB6B LTBP4 ERBIN CNKSR2 GAL TMEM161B OTULINL CCNB3 APBB2 HEG1 CCL28 FAM43A SATB1 BBC3 LEAP2 GRPEL2 ELANE AK5 JUP PGM2L1 MS4A6A FZD8 LOC124902392 GSTZ1 AGT ARSK SH3BGRL2 TMSB4Y FCRL1 IDS CLK4 FLT3 CST3 ADAMTS17 ZNF69 PAM KCNG2 TEF SMIM14 ABI1 MTERF2 LANCL3 NCALD CD69 GOLGA8K TRIM22 ALDH1L1 CRIM1 DENND6B PLEKHA4 SNX24 ATP6V0C ZNF765 RAB39A CTNNA1 CDK7 PDZD7 DUSP7 IRAG2 LMCD1 TUSC1 MED13L HDGFL3 SOCS3 FAM135B PLEKHH3 PDK2 IGSF3 JOSD2 S100P CCDC92 KDELR3 PHLDB1 GPR84 SRPK3 SPATC1L SP140 HOXA7 PPP1R15A ECM1 GAREM2 KCNK6 TMEM169 SLC26A9 TAMALIN SERPINB10 LPCAT1 ANXA4 RASGRP1 NKX2-4 H1-10 SERPINH1 SIGIRR RGS20 CLEC12A NT5DC2 MARCKSL1 PRDM1 BOLA1 UBASH3B SLC2A5 IL2RB LILRA1 SLC41A1 OGDHL PAX2 P2RX7 SMC1B MALL WDR90 MAP7 HOXC11 TNIK UAP1L1 HK3 OCSTAMP LAX1 SNX2 MS4A4A TMEM67 C3orf80 CTSV FERMT1 ZNF322 CPAMD8 ABI3 FOXA1 MAFK NCAM2 HNMT EEF1AKMT3 PHACTR3 SLC13A3 ZC3HAV1L CTTNBP2NL PPFIBP2 IL2RG BMAL1 NUP62CL RALGPS2 GABRA4 ZNF577 PLPP1 CHST7 CYP1B1 DNMT3B PXYLP1 KITLG MRPL55 LRRC25 SORL1 OPHN1 ZFP90 NOTCH3 NECTIN2 APP RETREG1 CIART RAB3GAP1 TBC1D10C ASAH2 ZNF521 BMI1 CHST4 XAGE1A POLK MEI1 ITLN1 GAS7 PRICKLE1 PPM1M IL12RB2 MS4A14 ADORA2B KCNH2 SPRED3 ZC3H12C ABRAXAS1 LIMA1 CALHM2 EEF1A2 ZNF83 PTCD2 ARMCX6 KYNU IFT57 LZTS1 RPP40 ZNF678 ANO8 DPY19L1 B9D1 GAMT GPC3 CAMKV NHERF2 FCGR1A PMEPA1 POU2F2 TPM2 PJA2 LTB CAPRIN2 PARP3 ARB2A GJC1 FAAH PNRC1 OXR1 POGLUT3 RNF169 ANKRD26 IAH1 PSD3 FBXO25 ZNF544 F5 IFITM1 CHRNA7 SLC9A7 SCNN1D ACOT2 FGD4 LCAT PABPC3 ADA HMGCS1 COLGALT2 TGFA SH3YL1 IRF8 SMIM15 NOG S100A10 ADAMTS18 EPAS1 TFPI DOCK6 ADAT3 SPAG1 MTSS1 TMEM91 NAV3 CD44 NPR3 HS6ST1 DENND2D HOXA5 PFKFB4 MAGED1 CORO2A B3GALNT1 SHOX2 ADPRM PRTN3 FAM151B FXR2 DPEP2 MS4A3 MAP4K2 ASAH2B LHX4 CCR10 SLC66A1 PAN3 RIBC2 HOMER3 GIPR MAGEB2 ZSWIM4 IKZF2 PRKCA CDKN1A F2RL3 TMBIM1 ECHDC2 MIER2 ADAM8 SDC3 ZNF107 CD180 NFKBIE CDC42BPB OPTN INTU ESPN ABHD14A CAMK1D MYC TMEM63C BRME1 UBXN10 ZNF530 PALM MPZL1 PTPDC1 OSCAR BAD NEB MAP3K9 HRH2 CILP2 PHLPP2 GBGT1 SLCO5A1 ZNF549 EPHB3 NPDC1 LRRC27 DDX3Y IL18 STXBP5 EPX CROCC TUBB4A GOLGA8N TIFAB TRAM2 GOLGA8T SPOCK1 CLSTN3 NUTM2G UTY N4BP2L2 CHFR MYO15B HIC1 PLXNC1 KLHL13 TRAPPC2B KIAA1614 SPINDOC RAB34 PLXNB2 HK1 SPECC1 EGFL7 AZU1 C16orf86 ARSD HPSE TPSAB1 RASA1 SLC6A8 DMRT2 FSTL5 CDIN1 IL18R1 WNT6 CBS GPBP1 PECR SMCO4 ABCA5 NR4A1 ESYT3 GLIPR1 PARP4 CPNE2 ZNF391 UBXN2B PCNX2 NTNG2 ATRN IL31RA RNF32 HDAC9 TMEM132B PEX5L UBE2B ACCS KLF2 CUZD1 N4BP3 SERPINB8 SEPTIN1 CD300LB ZNF254 CBY3 FBRSL1 LUM S1PR5 DDX60 UBB SYNJ2BP GPR35 PHLDA3 SYT17 PTGFRN ARTN SYNGR3 KDM7A ZNF77 ZBTB8A MPZ FNIP2 ZNF536 LIPN ADRB2 IL33R AKR7A3 UTF1 USP44 NKX2-2 CBX2 AK4 FGL2 CSNK1G3 TESPA1 VWA7 SPRED1 ADPRH HERPUD1 CAPN2 CDKN2C CRHR2 CUX2 MROH8 DDIT4 PLXNA3 RASA3 TLCD2 SENP6 FAM221A CGREF1 CLCF1 TP63 DMWD ATP8B4 KCNQ1 CACNA1A NID2 NFIL3 TWIST1 INSIG1 NBPF6 DRC8 TREML2 VIPAS39 PTGR1 PEAK3 CLEC7A PCED1A NXPH4 ZFP36 DISP2 PARP12 TK2 TOX2 GALNT8 SLC2A3 JMJD1C TNFRSF8 MT1F WWC1 EHD2 EVPL WASHC5 FCGBP AKR1C3 IL15RA GLIPR2 TEAD4 UNC5B PARP8 ITGAX JUN ZNF273 PPP1R26 CDH4 APOBEC3G FBXO17 MYCBPAP ZNF585B FBN2 LAMC1 PDE7A SNAI1 LBH MBNL2 CYFIP2 DOCK9 THNSL1 CLC PTCH1 DUSP1 SIGLEC10 ORM2 RETN HRH4 PGAP4 DPYSL3 SELENOW EVI2A PTK2 PAQR8 NINJ2 LRTM2 CTSW PNPLA4 COLQ CFAP97D1 CLEC5A YBX2 INAVA ZFP69 CCR2 ARHGEF17 IL17RB RNASE2 DUSP3 ARSB KANK2 SERINC2 FLRT1 TMEM158 DUSP19 FUT8 CA8 TMEM201 ICAM5 NECTIN1 ETV1 ZNF461 ZFPM2 TMEM116 BBS5 CREBRF THBS4 DHRS3 CDKN2A CPQ FLNB ABTB2 ZHX3 NCKIPSD OSBPL6 CD86 NHERF1 IL3RA RMDN2 PIK3R5 MROH6 HBP1 FRMD4B ORAI2 ARHGEF3 TRIM7 KLF6 TSKS ZNF703 GSTP1 CWC27 FAT1 MIMS2 SAMSN1 STARD9 CTSZ TGFBR3 PRKAR2B STK32C TMOD2 C20orf96 UBAP1L PIM3 PHACTR2 TMEM185A LFNG ERAP1 PTPRN2 TIGD2 RTKN2 KL PARP15 REEP6 ZNF35 MSRB3 TP53I11 GTSF1 CR1 TMCO4 POMGNT2 SMIM20 CCDC163 CIMAP1B FZD2 ZNF888 CEMIP2 TMEM14A RHBDF1 DLGAP4 C1QL3 FAIM HIP1 HACD1 WDR49 ELOVL6 RNFT2 INHBE EIF1AY NIBAN2 LDLRAP1 SPAG6 DOP1A SERPINE2 SPACA9 PROSER2 CTIF RNF157 CLGN SUGCT NRBP2 MAP3K21 PRELID3A CD59 LRP3 ADAMTSL5 BCR AFF3 KLRG2 P4HTM GPR27 SLC7A11 ERMAP SHISA2 MKRN3 KLK1 RNF185 SOCS2 PTER NFKBIZ FOXO1 TBC1D30 PLTP TEX15 SGPP2 CPS1 GGT5 SLC29A4 AK9 TBC1D32 ARAP2 TRPM4 HLA-B PRAG1 EMID1 MYH10 TMEM9 CHI3L1 CLMN PAIP2B POMP OBSCN SIL1 TCP11L2 ZNF510 GGT7 DDIT3 FCN1 STPG1 RTP4 FZD6 DHRS9 HOXA13 JMY PIP4P2 CHRNB1 ADAMTS2 ANKRD18B COL4A2 NOMO3 STC2 NTSR1 ATP8A1 TBC1D16 GOLGA7B ETS1 LILRA2 ZNF329 PTPRO TIPE3 CDK2AP1 NCF1 PCGF2 RINL FEZ1 PRRG1 MTMR11 PWP2 PGGHG AHNAK AP3B1 CLEC11A RAB37 RET ERV3-1 PLXDC2 BSN MRPS27 ASB2 EHHADH FZD1 STEAP1 TERT MGLL ZNF783 ZMAT1 ATP10A PRAME XRCC4 H2BC9 RECK PROSER1 HERC5 CLDN7 CTSF FGFBP3 CCL2 KIF17 ZNF382 HLA-A PRR5L HSD11B1 ROGDI BASP1 LRRC74A YPEL2 GALE FHDC1 GLYCTK SPIB STRA8 CCNG1 MLF1 HELZ2 ANGEL1 MACC1 EDIL3 HUNK NID1 ASTN2 WNK2 ERBB2 TBXAS1 PLAAT5 NXT2 GLIS3 GDF15 ZNF562 BCL9 CA2 MTIF3 HSPG2 MPP2 PLD3 MRAS HMX3 CD1D SLC43A3 FPR2 FMR1 HLF DNAJC12 ANKEF1 IRS2 POLR3G WDR35 DPYD MPND IL17RE PABPC1L CTSO PTPRS ZFP57 IFT46 IL1B CTC1 ATP8B3 PIGG AIG1 CILK1 RAB3D CCDC141 SEL1L3 ZCCHC7 HDC BFSP1 NME3 EPS8 NKX2-3 GRAMD2B PPWD1 CAMLG QSOX2 ULBP2 ANPEP ACVR1 GPR153 IVD ZNF71 HOXC12 COL9A3 ADGRB1 REEP1 ITGB2 SQOR EFNA5 RBKS KCNG1 TMEM221 ACSS1 RNF227 GATA3 MEIOB ZNF37A ZNF16 RABGAP1L SFMBT2 CFAP92 FBXL17 CCDC107 ADAMTS7 TRIM71 PYROXD2 SLCO3A1 ILDR2 PDXP MLPH PAG1 QNG1 FOS LINGO1 ADRA2C TSLP YRDC SLC12A4 CRYL1 LNP1 SPHK1 KCNE3 VSIG4 MYOF TRIM9 POU6F1 CD48 PIEZO2 PDGFC TNN FSCN1 ZNF32 POGLUT2 ZNF589 PCBP4 AKR1B1 ALDH1L2 OXCT1 RBP5 SCD5 EFHC2 KIF26B ZNF215 GOLGA3 SMC4 PER3 CBX6 JAG1 MT1G PBX3 RHBDL1 ABHD14B AQP3 C9orf72 IL6R TMEM263 SHLD3 EPB41L5 TBX3 ANGPT1 DLX2 TMEM231 HIVEP2 NQO2 FRY PACSIN3 KCNAB1 TMEM38A TMEM198 ZNF436 BNC2 GIMAP2 CERCAM E2F7 COCH STOX2 ARPP21 PDGFA MAPK11 GAS2L3 CA13 PPT2 PRG2 DYSF CD36 SLC46A3 NREP SLC25A33 SLITRK6 SHISA7 OTUB2 ARHGAP32 FAM171A2 PHKA1 SCIMP SYNPO MYO10 ELOVL3 NR3C1 OSGIN1 PTPN14 JDP2 RASSF8 S100A8 C19orf38 LINC02798 AGMAT FAM241A DRAM1 PIWIL4 ZNF100 ALKBH3 TRAF3IP3 CTNNBIP1 TLX2 MTX3 PIPOX ARHGAP18 ITGA5 GOLGA8O SCUBE1 PITX1 RNF19A ZNF680 ATF3 GPR18 SDC1 SPTB MTUS1 ZDHHC21 PTPN18 NIPSNAP3B ZEB1 ZNF594 CPVL KIAA1549 RBM47 CCNA1 KLHL25 CRELD2 CCDC9B LILRB4 PTPN13 CCZ1 ST8SIA4 ARHGEF12 MPZL3 MSH3 ATG12 DNAJC15 GALNT14 GFI1B PNOC SH2D4A PLEKHA5 ZNF624 DIRAS1 BMPR1A PSPH TRIP10 GOLGA6L7 THEMIS2 CSF2RA NUMB SYCE2 SMAD6 ZNF503 ZNF44 PTGIR GRIN2C EMILIN1 STAU2 HHAT MEGF10 CCDC28B KCNC3 PSTPIP2 POLR1D ANO5 FAM219A BTBD2 AHRR DNM1 NUDT12 SREK1IP1 SAPCD2 MMP25 CAMK2D CCNG2 FOXN3 CSPG4 MCOLN2 ASNS SMC6 MOB3B ZDHHC11 SETD9 ZFY ITGA2B SLFNL1 CHPF PLCB1 CNKSR3 FANCF ZNF134 PINLYP ME1 TP53 TUBB6 FRAT1 TENT2 GDI2 GOLGA8Q KIF16B C17orf100 ST14 CPNE5 PPM1H RNF122 NEFM YPEL3 PGPEP1 LRG1 IFI6 EVI2B HEBP2 HAAO DNAJC1 SLC7A1 ZNF721 OFD1 MYD88 DACT3 CAPG KLHL22 SEMA3A DOK3 CAST TRIM32 CASS4 KCNMB3 IGSF8 RAB13 TBC1D8 ARL11 TMEM71 RIOK2 MYBL1 TINCR ARHGAP44 AXL MELTF AGAP1 CBARP PLA2G4A MYCL ZNF555 RIMS3 UROC1 GAREM1 PECAM1 PXN PTCRA ZFYVE28 KCNE1 GSR EIF5A2 WDR91 FBXO15 GNG7 SLC12A7 ARMCX3 MTREX SGK3 DYNLT5 CEP85L ZNF605 VCAN PTH2R KIAA0513 ATP1B1 GOLGA8R IL18RAP ZNF283 EXO5 PHLDA1 NOD2 YOD1 SLITRK4 NKD2 FOXO6 SIGLEC12 SMAD9 TRIM59 AKR1C2 EPHB4 STING1 NCAM1 MAP3K1 JAG2 MSANTD3 SH3TC2 DBNDD1 MYBPH ST3GAL5 TUBA1A CHST2 ENAH MSRB2 DHRS12 RANBP9 SLC4A11 TNFAIP3 KHDC1 SLC27A1 H2AC25 CPNE3 ARAP3 PHLDB3 RHOU BCL2A1 SVIP SLITRK5 CDR2L TRIM72 NOTUM RHOH GABBR1 FAM13B PPFIA4 LNPEP MYH15 THBD PCDHGC3 CD8A TMEM117 CAMTA2 ARL4D DCTN4 SH3RF3 AMER1 LY86 DIPK2A INPP5J CDR2 NMUR1 ASIC1 ANXA1 CDK18 PTP4A3 ZNF57 TCTN1 DLG3 ZNF649 VEGFB SLC22A5 HOXA3 SLAMF8 FOSL2 ZNF786 TRIM38 SAT2 APBA2 INPP5D MPV17L KCNJ14 MGAM TNFRSF13C ZIC2 FOXO3B EPHA1 DOCK10 GSAP MLLT10 KLF9 ZNF792 MANSC1 ADAM15 UPB1 LY75 SIPA1L2 LY9 KLHL29 RPS4Y1 SOWAHD DIXDC1 PLA2R1 ZBED3 GNA11 PRRG4 PTPN3 KLHDC7B MACROH2A1 KREMEN2 RGCC TBX20 MZB1 SEZ6L2 FGFR4 TSTD1 ZNF613 CDC42BPG NRGN FICD CPNE8 ZNF831 GAB2 SLC67A1 COL18A1 HDHD3 MICALL2 DQX1 PEX39 BAIAP2L1 FBXO21 KREMEN1 SLC35F1 SCAND3 BEND3 IGF2BP2 CEP120 PROK2 B3GNT8 LGALSL APOL6 EMB ABCA7 DLK1 TRIM46 ZNF569 SULT1A1 SPRY4 ST3GAL1 RHBDF2 RXFP1 ULK2 PRSS57 ZBTB10 MORN4 SLC37A2 HSPA12B TSKU PCBD1 TBXA2R ZNF469 ZNF432 EPB41L1 ANXA3 CD163L1 SERPINI1 PDE7B TMEM45A FNBP1L CCDC159 CD109 ZNF488 SLC45A4 DTNA DLG4 CSF3R SPTBN2 MESP1 BIK NFAM1 TMF1 PPP1R27 ITGAL LRRC3 CXCL8 CPM SESN3 ITPRIPL1 KRT8 MS4A7 ACOT1 VSIG10 FAM174B PLK2 OAS3 TUBA4A STK33 BSPRY MUC1 NIPA1 EOLA1 TNFRSF12A DLEU7 RIN3 GLCCI1 ZNF443 MB21D2 GALC FOXO3 ATF5 PAQR7 NR1D2 ZNF704 RUBCNL ZNF232 NBPF15 TNFSF9 JHY TLR6 NCOA1 IRF2 TMEM121B CARMIL2 AMOTL1 NAPSA UACA HOXA11 GLIS2 IGSF1 MYO6 LHX6 RUNX3 SLC19A2 PCDH12 XBP1 ADGRA3 CNTNAP1 GMFG RBM43 TESC IL1RN PSMB9 NECAB1 GALM EOGT CPEB3 RASSF4 DCLRE1C C1QTNF12 TSPAN14 ZNF286A WSB2 PPARG REEP3 ENG SUOX SDC2 BIVM NLRP12 CISH TASL PICK1 CRACDL PEA15 IL13RA1 GATM ZNF234 MTCL1 ZNF554 NRCAM PKD2 RGS18 GCSAML MPDU1 RPP25 TARS1 IGIP ZC3H12B DNAAF9 TNFRSF21 SHFL PLEKHG2 KCNN2 TRHDE RIPK3 SEMG1 AFDN ZNF385A ZNF627 BMP8A ITGB5 RCAN3 TMEM185B CCR5 RRM2B EPHX2 ZBTB42 ANXA6 SLC27A3 ADCY9 EPN2 TRIB2 SOBP LILRB1 ADM2 ACACB ASGR2 EIF4E3 CES1 CPPED1 ADGRE2 BIN2 SHISAL2A CHAC1 LIN7A SLC66A2 SESN1 HVCN1 SKIDA1 HOXA9 SERPINA1 TENT5A ZNF768 CHST14 CYBB ANKS6 EPDR1 HABP4 HOMER1 HCK SREBF1 PRMT6 SLC2A6 KBTBD12 CIROZ KRT18 GPR161 POU4F1 CD74 DZIP1 LHFPL2 MREG C19orf81 ANKRD55 PROCR FAM110B DCBLD2 SLC2A14 PEAR1 DYNC1I1 TMEM64 TMEM80 CFAP97 CYBRD1 ST8SIA5 SYT3 LMBRD1 NCR3 LENG9 SRD5A1 MRTFB GPHN PCSK6 MICAL1 CCNJL ZNF354B EML6 ENDOD1 PPP4R1 GOLGA8H KDM5D ADGRA2 C1orf162 SLC7A8 PODXL TTC7A SLC44A2 PRRT4 HRH1 BAG3 PHC1 ATP1A3 ZNF892 LACTB2 ZNF823 S1PR2 HIPK3 ADGRE1 FYN CEACAM21 CHRFAM7A ZNF493 CPNE7 HSPA1A HERC6 KIF20A LMNA GPAT3 CRACR2B ATP2B1 TANC1 TTC7B SLPI GTF2H2 PLEKHH1 CARS1 ZFP36L1 ECI2 FZD7 FCAR ATP6V1D EDA2R YJEFN3 SLAIN1 ATP9A SLC2A8 SUCLG2 B3GNT7 IL32 PROS1 LPAR1 SOCS6 ABHD17C
Column: 41420_2024_1940_MOESM2_ESM.xlsx-HL-60-EP300_KOvsNontarget-gene_id

Paper: PMC11063202 (part 1 of 2)
